Paper: PMC11647259
Source: Rummagene, which extracts columns of genes from supplementary tables. Genes are given as human symbols even where the study used another organism, and not in the table's order.

Column: bb-2024-10794.nxml-Table_1-Target
Genes (5): VEGFA GAPDH F13B TCEAL1 HIF1A
